Paper: PMC12657872
Gene lists read by software from the paper's tables and supplementary files (Rummagene). Names were converted to human gene symbols, whatever the organism studied; row order is not kept.

Column: 42003_2025_9079_MOESM3_ESM.xlsx-Figure6-Figure_6C; 42003_2025_9079_MOESM4_ESM.xlsx-Supplementary_Data_2-Supplementary_Data_2_Differentially_expressed_proteins_in_A549_cells_after_TGFβ_treatment_by_quantitative_proteomics_analysis
Genes (389): ABCC2, ABHD17C, ACLY, ACP2, ACTN1, ACTR10, ADAM19, ADGRG1, ADGRG6, AFAP1L2, AJUBA, ALDH3A1, ALDH3B1, ALS2CL, AMIGO2, AMPD3, ANGPTL4, ANLN, ANPEP, ANTXR1, ANXA8L1, APBB2, AREG, ARHGEF18, ARHGEF40, ARNT, ARRB2, ASAP2, ASL, ATF2, ATP13A3, ATP2A3, ATP6AP2, BAG2, BARD1, BIRC5, BMP1, BMPR2, BPGM, BRCA1, BUB1B, C14orf119, CALD1, CAVIN2, CCDC167, CCDC57, CCDC61, CCDC80, CCN1, CCN2, CCNA2, CD58, CDC20, CDC25B, CDCA5, CDCA8, CDH1, CDH2, CEP170, CEP20, CHMP3, CHST3, CIP2A, CMIP, CNNM4, CNTN1, CNTNAP3B, COA4, COBL, COL4A1, COL4A2, COL5A1, COL5A2, COL7A1, COXFA4L3, CRIP2, CRTC2, CRYAB, CSRP1, CTIF, CTNNA1, CTNNB1, CTPS1, CTU1, CYP1B1, CYTH1, DAAM1, DCDC2, DDX60L, DENND2B, DEPDC7, DHFR, DHRS7, DIAPH3, DLGAP5, DNAJB2, DOCK4, DPH3, DPYD, DSC2, DTD1, ECE1, ECT2, EFHD2, EPHB2, ERAP1, EREG, EVA1A, EVI5, F2RL1, F8A1, FAM117B, FAM177A1, FBXO28, FERMT1, FERMT2, FEZ2, FGF2, FILIP1, FN1, FN3K, FNDC3A, FOSL2, FPGS, FRAS1, FRMD8, FSTL1, FTL, FURIN, GALNT1, GEM, GFPT2, GJE1, GLI2, GNPNAT1, GPAT4, GPATCH4, GPC1, GRAMD1A, GRB10, GRB14, GREM1, GTSE1, GYG1, GYS2, HERPUD1, HINT3, HJURP, HMGA2, HMGCS1, HMGN3, HMOX1, HNRNPDL, HOMER3, HPGD, HPS1, HRG, HSPB1, IGFBP3, IGFBP4, IGSF3, IL11, IL6ST, INA, INPP4B, ITGA2, ITGA5, ITGAV, ITPRIP, JADE3, JAG1, JUN, JUNB, JUP, KIAA0232, KIF11, KIF20B, KNSTRN, KPNA2, KRT81, LAMB3, LAMC2, LAMP1, LBH, LGMN, LGR4, LIMA1, LIMD2, LMCD1, LRP1, LRRC8C, MAGED1, MAGI1, MAP7, MASTL, MBOAT2, MCRIP2, MLKL, MNT, MORF4L2, MRC2, MSMO1, MSN, MT1F, MT2A, MTCH2, MTMR14, MYO10, MYO9B, MYORG, NBR1, NCOR2, NCS1, NDST1, NF2, NGRN, NHS, NOTCH1, NPC2, NR0B1, NRCAM, NRG1, NRP2, NT5E, OGFRL1, ORMDL3, OSBPL6, OSMR, P3H2, P4HA2, P4HA3, PACS1, PACSIN3, PALLD, PAPPA, PBK, PCBD1, PDCL, PDLIM7, PER1, PGM2L1, PHLDB1, PHPT1, PIK3CD, PIMREG, PITPNC1, PKP2, PLEK2, PLIN2, PLK1, PLOD2, PLPP3, PMEPA1, PNP, PODXL, POLE2, PPFIBP2, PPL, PPP1R13L, PPP1R18, PRNP, PTK2B, PTPRA, PTPRF, PVR, RAB21, RAB31, RAB3IL1, RAB44, RABL3, RAD18, RALA, RALB, RAP1B, RASGRF1, RFK, RFTN1, RFX7, RHOB, RIPOR1, RNF14, ROBO1, RPL37A, RPLP1, RRBP1, RRM2, RRP36, RRP8, RTN4RL2, SACK1D, SAMD9, SCD, SCEL, SDC1, SELENOS, SEMA3C, SERF2, SERPINE1, SERPINE2, SF3B5, SGO2, SH3KBP1, SH3PXD2A, SIRPA, SKA2, SLBP, SLC12A4, SLC20A1, SLC22A3, SLC26A2, SLC26A6, SLC2A1, SLC35F6, SLC39A14, SLC6A6, SLFN5, SMAD3, SMIM13, SMOC1, SMTN, SNX29, SPAG5, SPC25, SPDL1, SPTLC2, SPTY2D1, SQSTM1, STK33, SYT1, TAGLN, TANC2, TAX1BP3, TCEAL1, TCEAL3, TCHH, TCP11L1, TGFB1I1, TGFBI, TGM2, TIPIN, TMEM41B, TMOD1, TMSB10, TNFAIP8, TNS1, TOM1, TOP2A, TP53I3, TPD52L1, TPM1, TPM2, TPM4, TPST1, TPX2, TRIB3, TRIM44, TRIM9, TRIML2, TTPAL, TUBA4A, TUBAL3, TUFT1, UAP1, UBA6, UBE2A, UBE2C, UBE2S, UBL3, UBR7, ULK1, UNC80, VCAN, VIM, VRK3, WDHD1, WDR41, WDR76, WWC3, WWP2, ZAN, ZBTB1, ZCCHC4, ZEB1, ZFP36L1, ZMAT2, ZNF185, ZNF503, ZNHIT3, ZYX

Column: 42003_2025_9079_MOESM3_ESM.xlsx-Figure6-Unnamed_18; 42003_2025_9079_MOESM4_ESM.xlsx-Supplementary_Data_4-Supplementary_Data_4_Differentially_expressed_proteins_in_TNS1-overexpressed_A549_cells_by_quantitative_proteomics_analysis
Genes (321): ABCA1, ABCC3, ABLIM3, ADGRG6, ADIPOR1, ADPGK, ADSS1, AGMAT, AK4, AKR1B10, ALDH1A1, ALDH2, AMDHD2, ANKRD30A, ANPEP, ANXA13, ANXA4, ANXA8, ANXA8L1, APLP1, APOB, APOC3, APOE, AREG, ARRB1, ASL, ATG101, ATP2C2, B3GNT5, BAIAP2, BCAT1, BCL2L11, BMPR2, C1orf116, C2CD2L, C5AR1, C9orf85, CA8, CA9, CALB2, CALCOCO1, CALCOCO2, CBFA2T2, CCDC80, CCPG1, CD14, CD320, CD47, CDCP1, CDH1, CDH17, CDIP1, CDKN2C, CDT1, CHST11, CLGN, CNTN1, COXFA4L3, CP, CPLX2, CPS1, CRABP2, CRIM1, CRTC2, CTBS, CTSL, CYB561A3, CYB5A, CYP1B1, CYP24A1, CYP2S1, DHCR7, DPAGT1, DSC3, DSP, DVL1, DYNC2I1, EEF1A2, ELMO1, EML2, EOGT, EPB41L1, EPHA2, EPHX1, EREG, ERICH5, EVL, F10, F2RL1, FAM174A, FAM186B, FAM3C, FBXO28, FGB, FGG, FHL1, FILIP1, GABARAPL1, GABARAPL2, GALT, GCNT3, GFPT2, GINM1, GLDC, GNA15, GNPDA1, GOLGA7, GPRC5C, GPX2, GRB7, GSDMD, GSTA4, H1-5, HAO2, HGD, HMG20B, HMGA2, HSD17B14, HSDL1, HSPA1L, ICAM1, IDUA, IFFO2, IFNGR1, IGF2R, IGFBP3, IGSF1, IL27RA, IL6R, IL6ST, INTS9, IQGAP2, IRAK2, ITGA2, ITGA3, ITGA5, ITGB3, ITM2B, ITM2C, JAG1, JAG2, JPH2, KLRG2, KRT18, KRT8, KRT80, LDLR, LIFR, LITAF, LRP10, LRP11, LRP12, LSR, LXN, LYRM2, MACROD1, MAP1A, MAP1LC3A, MBP, MBTPS2, MFAP3, MFGE8, MFSD1, MFSD11, MICB, MID2, MMP24OS, MOSPD1, MROH2B, MT2A, MTMR14, MYO15B, NBR1, NCEH1, NCOA4, NDFIP1, NDRG2, NEMP1, NFKB2, NHERF1, NIBAN1, NKD2, NPC1, NPC2, NPR3, NR0B1, NRDE2, NRP2, NT5E, NXN, OPN3, OPTN, OSMR, OTULINL, OVOL2, PANX1, PBLD, PCDHA12, PCDHAC2, PCDHB16, PCLAF, PDCD4, PDE3A, PDZK1, PHF10, PHLDA1, PI4K2A, PKP2, PKP3, PLA2G4A, PLAU, PLCG2, PLCXD1, PLEKHB2, PLEKHO2, PLPP1, PLPP2, PLPP3, PMEPA1, PODXL, POF1B, POLE4, PPIF, PPL, PPP1R11, PREX1, PRR15, PTGES, PTPRS, RAB9A, RBP4, RDX, RFTN1, RHOB, RIN1, RNF149, RNF157, RNF19B, ROR1, RPS19BP1, RTTN, S100A2, S100P, SCD, SCNN1A, SDCBP, SEC61A2, SELENBP1, SERINC1, SERINC3, SERINC5, SERPINB1, SERPINI1, SGMS2, SHROOM2, SLC1A4, SLC1A5, SLC20A1, SLC22A17, SLC26A11, SLC26A2, SLC27A2, SLC27A6, SLC29A3, SLC38A1, SLC38A2, SLC38A7, SLC39A1, SLC39A14, SLC39A8, SLC52A2, SLC6A6, SLC7A1, SLCO3A1, SLFN5, SPINT2, SPNS1, SPRY4, SQOR, SQSTM1, ST3GAL5, STX3, SULT2B1, SUSD2, TAGLN, TAX1BP1, TCP11L1, TEX2, TGFA, TGFBI, TGFBR2, TM4SF1, TMEM167A, TMEM187, TMEM248, TNFAIP3, TNFRSF10A, TNFRSF10B, TNFRSF1A, TNFRSF21, TNIP1, TNS1, TPBG, TPRG1L, TRAF3, TRAM1, TRPM7, ULBP1, UNC13D, UPP1, VAMP8, VAT1, VIM, VLDLR, VRK3, WSB1, ZC2HC1A, ZDHHC9, ZEB1, ZNF280C, ZNF512

Column: 42003_2025_9079_MOESM3_ESM.xlsx-Figure6-Figure_6D
Genes (52): ADGRG6, ANPEP, ANXA8L1, AREG, ASL, BMPR2, CCDC80, CDH1, CNTN1, COXFA4L3, CRTC2, CYP1B1, EREG, F2RL1, FBXO28, FILIP1, GFPT2, HMGA2, IGFBP3, IL6ST, ITGA2, ITGA5, JAG1, MT2A, MTMR14, NBR1, NPC2, NR0B1, NRP2, NT5E, OSMR, PKP2, PLPP3, PMEPA1, PODXL, PPL, RFTN1, RHOB, SCD, SLC20A1, SLC26A2, SLC39A14, SLC6A6, SLFN5, SQSTM1, TAGLN, TCP11L1, TGFBI, TNS1, VIM, VRK3, ZEB1

Column: 42003_2025_9079_MOESM3_ESM.xlsx-Figure6-Unnamed_21
Genes (232): ABCA12, ABLIM1, ALDH1A3, ALOX15B, ANK3, ANXA3, ANXA8, ANXA8L1, AP1M2, ARHGAP25, ARHGAP8, ARTN, BDKRB2, BGN, BIK, BIN1, CA2, CA9, CAMK2B, CCDC92, CCN2, CCND2, CDC50B, CDH1, CDH11, CDH2, CDH3, CDKN2C, CDS1, CELSR2, CHN1, CKMT1A, CKMT1B, CLDN1, COL17A1, COL1A2, COL3A1, COL5A2, COPZ2, CORO1A, CREB3L1, CST6, CTSV, CXADR, CYBRD1, CYP27B1, CYP4F11, DCN, DDR2, DLC1, DNAJB4, DPT, DSC2, DSG3, DST, E2F5, ECM1, ELMO3, ENOX1, ENPP2, EPB41L4B, EPCAM, EPHA1, ERMP1, ESRP1, ESRP2, EXPH5, F11R, FADS2, FAP, FAT2, FBLN1, FBLN5, FBN1, FERMT2, FGFBP1, FGFR2, FGFR3, FILIP1L, FST, FSTL1, FZD3, GJB3, GLS2, GLYR1, GNAL, GREM1, GRHL2, HAS2, HBEGF, HOOK1, HS3ST2, IFI30, IGFBP2, IGFBP3, IGFBP4, IL18, IL1B, IL1RN, IL4R, IRF6, IRX4, ITGB4, JAG2, JUP, KANK2, KCNK1, KIAA0040, KLK10, KLK5, KLK7, KLK8, KRT14, KRT15, KRT16, KRT17, KRT18, KRT5, KRT6B, KRT81, LAD1, LGALS7, LMCD1, LRRC1, LSR, LTBP1, LTBP2, MLPH, MME, MMP1, MMP2, MPZL2, MST1R, MYL9, MYO1D, MYO5C, NDRG1, NEBL, NECTIN3, NEFM, NID1, NMU, NR2F1, NRP1, NUP62CL, OLFML3, P3H2, PCOLCE, PDGFC, PERP, PI3, PLPP3, PLS1, PMP22, POLR3G, POSTN, PPM1D, PRKCH, PRR16, PRRG4, PRRX1, PRSS8, PTGER2, PTPN3, PTX3, RAB25, RGL1, RGS4, RHBDF2, RHOD, RLN2, RNF128, ROR1, RPS6KA1, RTEL1, S100A14, S100A7, S100A8, SAA1, SCCPDH, SEMA5A, SERPINB1, SERPINB2, SH2D3A, SLC2A9, SLC6A8, SLPI, SMPDL3B, SNCA, SNX10, SPINT2, SPOCK1, SPRR1A, SPRR1B, SRGN, ST14, STAC, STAP2, STARD13, STC1, SYK, SYNC, TAGLN, TBX3, TGFB1I1, THBD, THY1, TMEM40, TMPRSS11E, TMPRSS4, TNFAIP6, TNFRSF6B, TNS3, TP63, TPM1, TRAM2, TRIM29, TSHZ1, TSPAN1, TUBA1A, UCHL1, UGDH, VIM, VSNL1, WNT5A, WWC1, XDH, XYLT1, ZBED2, ZBTB38, ZEB1, ZNF165

Column: 42003_2025_9079_MOESM4_ESM.xlsx-Supplementary_Data_3-Supplementary_Data_3_Predicted_binding_motifs_of_the_EMT_transcription_factors_on_TNS1_promoter_region_by_hTFtarget_and_JASPAR
Genes (8): SMAD2, SMAD3, SMAD4, SNAI1, SNAI2, SNAI3, TWIST1, ZEB1
